Paper: PMC7005804 (part 2 of 3)
Source: Rummagene, which extracts columns of genes from supplementary tables. Genes are given as human symbols even where the study used another organism, and not in the table's order.

Column: 41598_2020_58123_MOESM3_ESM.xlsx-A-Unnamed_21
Caption: Dataset 2
Genes (1743): BCL2L1 RANBP3L AUTS2 PEX2 NEGR1 TP53INP1 PCDHGA11 MDGA2 MSC CD93 TPCN1 DENND5B TJP2 DNAJC9 SUPT3H DNAI4 ANGPT2 PLXNC1 MSR1 EHD4 MAP2 WDR64 RANBP1 FSTL4 SLC30A7 GAB1 UXS1 DYNLT5 MAD2L2 TIFAB ZGRF1 COL4A4 RIPOR1 CCDC81 DNA2 NOS1AP FOCAD GDF7 AIF1L PRDM2 GPR17 KIF26B TENT5C RNF19B PRAM1 ARMH4 AK3 NMT2 GNA15 CLEC12A MAJIN SLC27A6 TTC9 PCDH17 CR1 CTNNBIP1 UNC5A ZNF608 KCNS3 CSF3R E2F7 CCDC136 CPAMD8 CKMT2 NPR1 IGSF3 ZBTB4 SLC26A9 MAP1A SAMD4A TRPS1 RASSF3 TUBGCP6 UST ZBED4 ABHD17C PHLPP1 TNFRSF13B FAM107B PIWIL4 DPYSL2 N4BP2 STIM2 C9orf72 TSPAN14 ABHD3 NRIP1 CDK6 FARP1 TNS1 SEMA5B HBS1L SLC27A3 CMTM2 KIT SYNCRIP ZNF775 SYN3 NCOA3 NIBAN2 SLC2A9 AKR1B1 UMODL1 TDRD9 ATP10A POPDC1 SLC16A14 NUDT1 PEBP4 DSG2 NFIX PTPRG RBM26 DGKD ANKRD13A MICU3 LDLRAD4 DDIT4L CEP41 SLIT2 PLAG1 KCNA2 BTLA SHISAL1 MTURN UCK2 SNX29 SCN4A ADGRB3 STING1 GJC1 ZNF506 AHDC1 DAPK1 EFNB2 BLVRB CD109 KCTD15 ATP6V0A1 ITIH3 MKX FOXO1 TP53BP1 BMP1 FGFR1 CAPSL FLT3 RBMS3 FAM3D SH2D4A PMP22 ZBTB46 SYPL1 NID2 MAP3K14 CCDC50 STARD3NL CLEC11A OCA2 CCDC88A RC3H2 KIF24 CELA1 GMPR SPOCK2 NCOA4 AKAP12 ELN ST7 TENM4 CPD MYOF PANX2 GFI1 TMED6 CDH11 VWC2 DTX4 FES IQGAP3 BEND7 CSE1L ASB7 ATXN1 NECTIN2 CXCR5 DEPP1 FADS1 GPRC5C JAG1 WDHD1 MAP3K1 SGPP1 ADAMTSL1 RAG2 DPCD COX8C MYO5C RAB31 PLCH1 IGFBP2 PLXNB2 ZCCHC14 LYN PARD3B LAPTM4B MAPK4 SPART IRAG2 ACSM1 GPATCH8 FOXN2 ABCA7 VRK1 VDAC1 WNT16 AADACL4 DDX47 COL12A1 SLC43A3 C1S MYO1C KCNH8 CACNA2D4 FRMD4B CTDSPL ITM2C LRIG1 DTL RCAN1 GYPA RASSF8 NLRC3 ZMYM4 XXYLT1 TMTC1 OR4N2 CEP68 TMEM51 SLC41A1 MCOLN2 PPFIBP1 AS3MT SERPINI2 PRELID2 BRCA1 IL36R SPTA1 TNFRSF1A ENTPD7 PXK TALDO1 SNCA IFIH1 BTNL9 LRRC3B HECW1 ZFYVE9 SPATA18 LATS2 SORBS3 MBD4 MRPL33 HEBP1 MAPKBP1 MGAT3 SPOCK3 HACD4 DOCK2 ATP8B4 FCRL2 SMAD1 SHOC2 NCAM2 ID4 HTR3A CARD11 UNC5C SNX13 KIF26A MCEMP1 TMEM170B FBXO11 OLA1 E2F5 ZNF268 CRISPLD1 ARHGAP23 TJP1 RASAL2 ZNF726 NLGN2 PIK3C3 ELFN1 SOX6 STXBP5L BMERB1 UTS2B KAT2B ZFAND6 TINAGL1 PKLR ST3GAL6 TNNT3 P4HA2 USP43 LIMCH1 GCOM1 PDLIM7 PYROXD1 PCED1B PA2G4 MAP3K5 MTCL1 MBNL1 PLEKHA5 PDGFC RORA WDFY3 GNPTAB PCCA MS4A1 MARCKS RIMKLB SCARB2 KCNK10 SORBS2 SLC41A2 FMNL3 ITPR2 CD300LF EHD2 ZNF423 VOPP1 ADGRA3 GRAMD4 MMP16 TSNARE1 ZNF655 GSTA4 PCLO CDC42EP5 EPB41L5 COTL1 TAFA5 TES ANKRD44 SDR16C5 CLEC1B LRRC17 LFNG SH3RF3 OLFM3 RAG1 SHROOM3 AK7 BIRC3 GRK3 GALNT7 ZNF180 COBLL1 FANCA CLMB PHYH C1orf226 MSRB2 RBFOX2 VKORC1L1 DPEP1 LRRK2 BARD1 LMO2 H2AZ2 GPRC5B RUSC2 PRICKLE1 PTX4 LRBA TMEM156 LRP6 CABLES1 MND1 PKP4 ESPL1 BCR GAREM1 THSD7A FCHSD2 MYL4 NEK11 FCER2 ZNF721 STK32B CHMP7 PPAT SESN2 CNOT4 TADA2B UGT3A2 RNF217 DNAJC6 ETV5 CCDC69 CD180 CAST ACY3 SCCPDH EDNRB IFI44L COLEC12 PIK3R3 ECM2 LIPC TENT5A WDR49 GTSF1 MACC1 POU6F1 SIPA1L2 TNFAIP2 RAB3IL1 ITSN1 ANKRD30B FCRL4 TAGAP DIRAS2 APBA1 SOX9 INTU ZNF618 STMN1 DCHS1 RIC3 NAV1 MELK NOVA1 KAZALD1 DENND4A ADCY6 RPS24 ABCG2 AGAP3 TMIGD2 MBOAT7 ITPR3 NEDD4 PROM1 PCDH18 RAI14 SFMBT2 DIO2 RASA3 PLIN3 CFAP20DC CLEC14A RHEX SNX10 TXNRD1 FGF17 GPR37 ITGA6 CEP70 KCNQ5 P2RY1 RESF1 PRKD3 ZFP37 MDM2 TRPM4 SCMH1 CSRP2 GCNT2 SMCHD1 DNMT1 ABCA4 L3MBTL3 CNKSR3 GOLGA4 KHDRBS3 TMEM217 ZNF875 LINGO1 NSD3 PTPRK SERPINB9 SLC4A8 ZNF532 DRAM2 DIAPH3 ZNF496 MTUS1 MAP4K4 H2BC12 HDAC2 ZMIZ1 TMED8 FAM169A RILPL2 POLQ AP4S1 IFT81 HRK UBE2H IMPA2 DEGS1 ZBTB32 JAK1 EFCC1 TSC22D1 HEMGN CXCL12 CELSR2 LYPD6B PALM ARHGEF18 KDM7A DOK3 HHIP CAPRIN1 HIP1 DOCK10 KDM4C LRFN2 ZNF367 RBAK GLI3 PTGR1 FBXL19 MN1 ANK1 YWHAE RASGRP3 IGFBP7 COL24A1 TCP11L2 CPNE7 SIPA1L3 DOCK6 GDAP1 KNL1 OLFM2 DOCK1 PCSK7 PTTG1IP STAMBPL1 TERF2 SORBS1 AKAP6 EFR3A PTPRF GPSM1 SPON2 TPK1 DNTT KCNMB4 NKAIN1 ASAP2 NPM1 WDFY4 GNG2 SMIM3 PRC1 NRP1 ACVR2B FHAD1 P2RX1 PTGFRN CENPA SART3 LY9 IFI44 CDKN2C NCAPH IFFO2 TRAF1 TNFRSF21 LMNB2 TPBG GCH1 GRK5 ZNF714 CNTLN ZNF730 BSPRY KCNE3 SNED1 PRPF39 IQCJ-SCHIP1 CMTM7 WNT9A HS3ST4 OSBPL3 SLAMF1 SLC9C2 ST6GALNAC3 EXT1 IL1RAP SPARC PRDM4 EIF5A2 JUP CD58 LRRC4 TRIM24 PCDHB13 GLRA3 TPM4 HAP1 RHAG SMCO4 MLC1 PSKH2 RSRP1 DCAF12 TFEC RMC1 MISP GPR176 GREM1 SERTM1 PTPRD KNTC1 TMEFF1 MAML3 OSBPL1A IGF1R FGD2 ZDHHC23 DENND10 DTD1 ELFN2 DENND1B CAVIN4 TOP2B LITAF STAB1 MMP15 EEPD1 ITGA5 AMPD3 RALGPS2 ELOVL5 ADK CEP126 FNIP2 CPNE2 GABRA4 CA1 ENO2 MPHOSPH9 PCLAF PHC2 PAG1 TRAF3 SP4 PLIN2 IL15 RAB3GAP1 DBN1 MAP9 ABLIM1 RUNX1 METTL9 CCN2 IL18 C1QB CFAP251 CD55 KANK2 ABTB3 H4C8 SLC22A16 ADGRG3 MBD2 KIAA1217 MIB1 CDC42SE2 ERLIN1 USP6NL C9orf152 RAB3GAP2 CRELD2 BID IGF2BP1 S100Z IL10RA NUCKS1 PDE3B ABCA13 PDE10A EXO1 ALDH1A1 USP45 SLC8A3 TANK RGS7 CDK2AP1 POLD1 RRAS2 XKR6 ACP5 VPS26A SIK3 MALT1 GRIK5 ANKRD50 CTTNBP2NL ARL4C MPP3 RGL1 WT1 SUCLA2 DAPP1 CD48 ADISSP STYK1 RFTN1 RUNX3 ACVR1C IFTAP TMEM100 GNG12 MYO18B ZNF462 JAM3 CSGALNACT1 IRF8 GNAI1 HACD1 TRPM2 SIPA1L1 APBB1 TNFAIP8 JPH2 PTPRO PDCL LEMD3 PRTN3 HERPUD1 RASA2 CLASRP IPO5 ZNF160 RRAGD HJURP ZNF652 HESX1 NKAIN4 EYA4 SDK2 MATK URAD CCND2 TRAK1 LPCAT2 CLCA1 PADI4 CCR7 GINS2 POLA2 SEZ6L SEMA6C SPAG1 CAMK1D ONECUT2 ARMH1 TTC39B RABGAP1L ITSN2 DCN SLC2A1 CREB3L3 C1orf54 B3GNT5 EML5 KCNA3 SDC2 PTK2 GPR183 ARHGEF12 SPTB DAB2 CAV2 HAS2 DLC1 CENPU CD82 HS3ST1 ATP8B1 PAWR PARP15 EFEMP1 GTF3C5 RCN3 BEST3 FLNB ZNF274 CTBP2 GPSM2 ITGA9 CMBL BUB1B STXBP5 ALDH5A1 NFIA ARHGEF10L TFDP1 CREB5 CTPS1 TOM1L1 PXT1 ICAM3 FCRL5 GATA6 DUSP6 ME3 MPEG1 ZNF107 TRAF3IP2 CACHD1 EVC2 PCDHGA12 PIK3CG SSBP2 SYNDIG1 LILRA2 ATRNL1 ANK3 FUT8 NKD2 GRIK3 CLIP2 CKAP4 CD40 PIGB PTGES3 STK32C SEL1L3 TUSC3 GRB10 MAPK10 SLC6A16 MYH10 HELLS PLEKHG1 TAFA1 ESR2 FOXP1 TDRD7 LRP12 STEAP1B ZNRF1 SLC25A37 PIKFYVE CAPN11 KCNJ16 FBN2 ACBD3 SWAP70 CELSR1 PLAUR ELOVL2 DACH1 NFATC2 MXRA7 CDK5R1 BTBD3 ELK3 GBE1 KIF25 ZNF217 XPO7 BMP2K P2RX5 CNTNAP2 KIF23 ST3GAL4 ARHGAP31 DYSF HMHB1 QSOX2 DRC7 MIOS POLE2 VWA2 LRRC66 LMTK3 TRIM58 SLC22A15 NRXN3 VAV2 PARD3 PLXNB1 SNTB1 TFDP2 JCAD CBFA2T3 AMOTL1 INCENP BZW2 PLAC8 SLC7A6 SLC39A8 GNAQ PTK7 NET1 EMILIN1 LUZP1 ATP6V0A4 CLIC5 CDYL2 LAX1 EIF2AK4 ZBTB34 TCF20 PKHD1 SEMA4B EVPL MMP28 KCNK3 COL5A1 TIMP2 TPD52 CYTH1 ANKRD13B DPYD SP140 NPHP4 FNBP1L MYLIP ATAD2 SMC4 CRMP1 LAPTM4A EGF PRODH2 TEAD1 POLE LTBR CTC1 PTPRE DMXL2 ZBTB20 TTC28 NASP C1GALT1 SGCE S100A13 SOCS2 DOK7 LMBR1 XKR4 KLRF2 ANGPTL2 UBE2E3 NSD2 WEE1 RELCH RASGRF1 C21orf58 FA2H TXNRD3 ROBO3 CCL17 PFKFB4 EPDR1 KCNC4 KLHL23 LDHB HIP1R KIRREL1 AQP1 ADGRB1 UVRAG ADPRH SMARCA4 PLEKHF2 TEAD4 IGF2BP2 SLC12A2 FPGS THRB HSF5 IDH2 POU2F2 PGPEP1 KLF12 IKZF3 EVC ADAM28 DIDO1 CNN3 RBM24 COLQ FLT4 CTNNAL1 CUX2 RHOBTB1 MARCHF8 PPDPFL RNF24 POU2AF1 FBXO32 KEL WASF2 CDC42BPB PLEKHG4B CYGB AK5 ARHGAP11A GRAMD1B NFKBIZ CCL28 TTF2 ARHGAP29 BAIAP3 SLC16A6 CD34 MSH6 CDH4 RAB17 ARVCF ARPP21 ARHGEF4 B4GALT1 CUX1 TOP2A WSB2 EML4 KLF9 ACSL1 CNPY1 MTARC2 TLR6 CRLF3 ZNF560 LHFPL6 MORC1 GGA2 PROX1 IRGM TLE4 PATL2 IRX1 KCTD7 AGAP1 SEPHS1 LOXHD1 EMP1 PTH1R SGPL1 FAT1 ST8SIA4 LMNB1 BMP2 SOD2 ISM1 NT5M CAMK2D DHRS3 ZNF589 ATP1A3 PHC3 HBEGF ABHD17B KYNU ZDHHC21 SEMA6A ATF7IP NRN1 H2AC6 CNTN4 TKT CAPN9 EVA1A GPR158 ADA DNAJB6 RFC2 ADAM19 ADARB1 HPS4 BAHCC1 SLC2A7 CRIM1 EED CPXM1 PPP1R3B APOBEC3A MGST2 CAPN2 POC1A RHOQ MTX3 ERI2 PCTP COL19A1 FHIT USP18 TSPAN12 B4GALT6 MTF2 EPN2 GALNT10 ADGRL3 EYA2 DRAM1 GUCY1A1 LRRC8C CLSPN AKR1C3 CDK14 RGMA ZNF783 SMOX PPM1B SS18 SCARB1 IGLL1 GIPC3 RASAL1 FOSL2 PRDM8 SYTL3 RAB30 GFPT1 HSH2D E2F1 TRIM36 WASF1 RYBP RCC2 CYP4F22 PRKD2 TLN2 PKD2 GUCD1 ERG ADAM17 PAPOLG CHST13 PCDHB8 CDC25A LMBRD1 HSPD1 TRAPPC10 RAB15 NFIL3 SP140L ERCC6 SORT1 SRGAP3 UGT8 SMO WDR76 ADGRL2 WDR33 ZNF704 MYB ADAMTS3 SPECC1 GRK2 MORC3 ADAMTS9 UBASH3B GSN CBX5 BMPR1B LRRC28 HAT1 EPAS1 MARK4 NIPA1 HDGF SP100 AFDN HGF MYO10 CREBRF TICRR FBN1 NINL GALNT14 PTPRM HLX HRC F2R FGD4 LDB2 SEMA3F FERMT2 LRP3 SH2D3A RGS12 NRG3 SRGN RNF111 DAB2IP MPO ACACA NYNRIN ZC3H12D NUP210 KBTBD8 PMAIP1 EPHB4 PSTPIP2 PKIG SLC15A3 ACOX1 ZNF44 CNR1 SMTN FOXA1 GGT5 VWA8 RHPN1 USP24 GPM6A STON2 BRCA2 CD163L1 APBB1IP RAB11FIP4 PHLDB2 RAB11A ZBTB24 TPO BBX KIF14 ITGAX NEURL1B GARIN1B DCHS2 TSPAN15 TMEM38B COL22A1 SLC35E3 HOOK1 GUCY2C PSMB7 SERPINE1 RCBTB2 RELL1 SESN3 ABCB4 TM9SF3 TMC8 PSTPIP1 DSC3 CPNE5 NREP SMC1B CCR6 HEG1 ZNF804A UQCRH TIAM2 PCDHGC3 NPAS3 LAP3 VSIR PRDX1 LIG4 SLC2A6 PPM1H ILRUN LRP5 PSD3 LTF ASB15 FAT4 GRIN2A NOS2 FCRL1 ANKRD12 FMNL2 DNAAF11 TRAF5 SH3PXD2A H2BC11 UNC79 RTN4R PXMP2 TMEM233 MACROD1 ALDH7A1 CD44 SPNS3 BASP1 CCDC171 KCNIP2 ZNF821 STARD13 DLGAP2 CDK9 MDFI C19orf81 QSER1 SPATA13 RHBDD1 MCM2 NT5DC3 IFNLR1 IL4R NEXN DPYSL3 DSC2 AGPS CSNK1G3 EPC2 CDCA7 FBXO10 BAALC KIF21B CERK MAN2A1 TNFSF4 FAT2 EBF4 MPPED2 ACTN1 CSF1R BMPER MS4A4E VLDLR TRPC4 RBM5 MCM10 SPATS2L PLCB4 TAF4B FAM20C BACE2 MMP17 ORAI2 SH3PXD2B DLG4 MYLK DICER1 DMTN MME NUCB2 RAP1GAP CFLAR NOL4 KDM1A VNN1 FZD2 SPOPL NIPAL4 EPCAM ZNF695 PLEKHA2 SECTM1 PLA2G4A TMPRSS13 MMS22L BOD1L1 CCSER1 FBXW11 KHDRBS2 SDK1 KLHL28 NUSAP1 CLK4 KCNN1 CMPK2 TGFA RBM47 MXD3 PTP4A3 CKM HEPACAM2 ANGPT1 NEB CCNG2 EPB41L3 NLRP3 NCAPG2 F13A1 SLC6A19 TBX3 CLTCL1 HOMER1 CD37 TMEM117 CPEB4 CIT FECH ADAMTS18 ANXA1 PYGL ANO1 DUSP26 TTN CHAT ALDOA MLXIP NTNG2 TTC7B LSP1 GSTO1 SYNE3 ADGRF1 TK1 CREG1 GYPB PPP1R14A ABCB1 GABBR2 MYOCD IRAK3 COL4A3 RRM1 SNX25 CCDC150 SIGLEC15 TOP6BL SCML4 SULT1A1 WFS1 PLXND1 NEDD9 CPT1C SGCZ MARF1 E2F6 GNG11 FKBP5 KIF5C PTPN1 CCNJL PGBD5 HMGB1 TMEM64 FRK NFATC1 GYG1 SGMS1 AGTR1 CCDC88C FCGRT STK4 DUS2 DNAJA4 DPP10 SOX11 FCHO1 DIPK1C TCF7L2 INHBA FAM171B DUSP22 DEPTOR TRPC1 JPH1 DMXL1 L3MBTL4 PCDH10 TAGLN3 MAGI3 CEACAM6 SLC16A9 HAL HEY2 PCP4 SPTBN1 ARRB1 CDC42EP4 ZNF101 C14orf132 FSCN1 TBC1D9 STK39 PHTF2 GREB1 KCNC3 CCDC141 SIDT2 KAT6B MTMR9 DCBLD2 IGSF10 MREG MAP3K19 TMEM154 FLRT3 FGD6 HACD3 IL7 VAV3 TMEM131L LTBP1 BRIP1 PARP8 DMC1 RHOBTB2 MEST CCDC88B CD9 PXDN SFMBT1 KCNK12 SCRN1 AOX1 S100A16 MERTK LPAR6 CEP85L SATB1 WSCD2 CARD9 NIPAL2 UNC13B TBC1D31 KASH5 FHDC1 BCAT1 EPHA2 SVOPL RRM2B FKBP1A STIL GPR160 LTBP2 CFAP58 TCFL5 MCTP2 SPNS2 AADAT RGMB TWSG1 CMTM8 ETS2 ATOSA RHBDF2 PLXDC2 PLCB1 GBP2 MACROH2A1 CNR2 PIP5K1B PIK3R1 RSBN1 EML6 FAH VCAN OSBPL8 GINS3 CNRIP1 AJAP1 PAX8 ZC2HC1A BPNT2 TESMIN GARRE1 RIN2 SHPRH DNM1L CYTIP ZPBP2 CLEC17A HDAC11 FAAH MBOAT2 DNMT3A VSIG10 HBG2 SLA TSPAN9 PRKAR2B ZNF98 MYO18A HERC3 SFXN1 ARHGEF17 EXOC6B FAM124B CXXC5 RAB20 ZWILCH CHST15 TNFRSF10A DEF8 PAM QRICH2 NOTCH1 OSBPL10 CLTC ITPR1 XBP1 TNFRSF10D PODXL2 YTHDC2 ENG OCSTAMP CCDC117 BNIP5 SERPING1 DOCK9 NPR3 PLSCR4 CYTH3 SGK1 NR3C2 SPIN1 MOB1B B3GNT2 GALNT3 CYBRD1 TNRC6A CLU MTSS1 MECOM SH2D4B ATF7IP2 DAGLB PTPN22 TNFRSF11A DOK4 ECM1 MARCHF1 UHRF1 CSMD1 RNGTT ZDHHC14 KBTBD11 KDM1B CHAF1A INPP5F CALD1 ATF3 KIF3C ATP2B1 MEGF10 ZFHX3 RNF130 CFAP52 CBX2 PRSS57 PATJ PYGO1 HERC5 AFTPH PCF11 SLITRK5 CTSH SLC1A3 COBL EPHA7 UBR5 JAZF1 ZDHHC3 OSBP2 SYCE2 ABHD15 MSRA HBM IQSEC1 MTHFD2L INSR TMCC2 MAP3K9 ECE1 CERS6 ERGIC1 CDC42BPA HABP4 TBC1D12 IGF2 OSTN IRAG1 LGR5 SYNGR1 DRC5 PRTG LDLRAD3 SOCS6 BRME1 SLC4A1 FSTL5 ZMIZ2 IL17D GAS2L3 C12orf42 MSI2 TRIO CALN1 MEX3C DHFR ERICH3 PRXL2A NUAK2 FUCA1 PROSER2 NOXA1 FAM241A NPAT VEZT KDM4B CTSB RAB22A TMPRSS15 GAS7 ACSL6 TUT7 IRF4 APOLD1 MTX2 DMGDH PRX HOMER2 AHCY SMC3 RPS6KA5 ADCY9 AP1M2 CLMN EGFL7 RCN1 PDE4A IGF2BP3 RMDN2 PTPRJ PHLPP2 SPRED1 MGAT5 CDKN2A IGFBP5 NUDT21 ATP1B3 DYRK3 FAR2 DTX1 RUBCNL RECK TOX3 PPP1R9A KCNN4 GUCY1B1 KARS1 GIPR

Column: 41598_2020_58123_MOESM3_ESM.xlsx-C-symbol; 41598_2020_58123_MOESM3_ESM.xlsx-C-display_name
Caption: Dataset 2
Genes (191): IFNLR1 GNAI1 ACVR2B TLN2 SDC2 PIP5K1B CDK6 HHIP ANGPT2 SEMA4B GRB10 EGF HEY2 HOMER2 MAP3K5 CD40 NFATC1 SMAD1 FLT3 BCL2L1 PLA2G4A TEAD4 TRPC4 RCAN1 ANK1 DOCK2 WNT9A TRPC1 IL17D RASGRF1 CREB3L3 IL7 AFDN ANGPT1 IL4R DAPP1 INSR JUP RASGRP3 RAG2 CD44 RASAL2 ITGA5 PIK3CG ITPR1 RASAL1 MALT1 RUNX1 FOXO1 DAB2IP NCOA3 PRKD2 CAPN2 CTBP2 SMO RASA3 MDM2 EPHA2 FGFR1 IRAG1 RGL1 RASA2 FOSL2 MAP3K1 RRAS2 ACVR1C WNT16 COL4A3 ITGA9 F2R GAB1 CSF1R UNC5C STK4 SGK1 PLCB4 CREB5 CSNK1G3 PDGFC HDAC2 CCR6 EPHB4 BIRC3 EFNB2 NOS2 IL15 GLI3 FBXO32 TRAF5 HOMER1 ATP1A3 MECOM MYL4 CAMK2D GRK3 PDE3B TRAF3 NR3C2 ITGA6 KIT APBB1IP PTH1R LRP6 GNG2 ITPR3 TCF7L2 RPS6KA5 ITPR2 ADAM17 JAG1 GABBR2 HGF TGFA CCR7 ARHGEF12 CACNA2D4 JAK1 LSP1 PTK2 PIK3R3 ARRB1 BMPR1B DOCK1 MAPK10 IGF1R VAV2 IGF2 CTSB PRKD3 PDE4A LYN THRB NFATC2 CCL28 NLRP3 SOCS6 LFNG CTSH ADCY9 LPAR6 CAMK1D PLCB1 VDAC1 PMAIP1 BMP2 PIK3C3 PIK3R1 CXCL12 PLXNB2 TEAD1 NEDD4 TRAF1 STIM2 FLT4 ESR2 MYLK SOD2 ANK3 PTPN1 BID LTBR GNG11 MAML3 CNR1 ADCY6 GNG12 CAV2 PIKFYVE OR4N2 UNC5A GNA15 DTX1 CSF3R ORAI2 RAG1 CCL17 NOTCH1 AGTR1 CDKN2A INHBA GNAQ DTX4 SOCS2 CCND2 CCNG2 ATP1B3 COL4A4 LRP5 KCNK3 GSN PTPRF

Column: 41598_2020_58123_MOESM3_ESM.xlsx-C-Ensembl
Caption: Dataset 2
Genes (25): CD40 NOTCH1 PLCB4 GNG2 CDKN2A PIK3CG KIT ARRB1 GNAI1 BCL2L1 HGF PIK3R1 PLCB1 CD44 JAK1 GNG11 EGF IGF1R BMP2 FOXO1 GNG12 PTK2 PIK3R3 CXCL12 INSR

Column: 41598_2020_58123_MOESM3_ESM.xlsx-F-hgnc_symbol
Caption: Dataset 2
Genes (271): ANKRD24 MLST8 ARPC4 BIK FFAR1 SAXO5 SLC16A3 SNTG1 POLD1 SYNGR1 DAND5 CDC42BPG CPT1C AIP FLT3LG PLIN3 E2F1 SF3A2 GADD45B MATN1 KLC3 SCO2 DBP SCARF1 SLC18A3 CYTH4 ZNF791 VMO1 PNMA8B TBX1 RPS11 KCNA7 MNX1 SBK2 VWA5B2 ARID3A SEMA4A GPER1 EGFL7 IFI30 SH2D3C SLC7A5 DMKN CLASRP HPN SGTA CDC37 HSH2D TICAM1 SYT3 UHRF1 PCNA KASH5 REXO1 HOXB6 CBFA2T3 BCAT2 TRIM65 ADAT3 PNMA8A CLEC17A TBC1D14 PCSK4 SEC13 QSOX2 TRMT1 TYROBP GADD45GIP1 TYMP LCN8 ICAM1 TCFL5 ATG9B KDM4B CAPN3 ADPRHL1 R3HDM4 SYCE2 CATIP PSMD9 CXCR5 SNRNP70 SPG7 LSM7 AK1 HRC CACNG6 B3GNT3 SLC8A2 ZIC4 ZNF497 ANKRD11 FFAR3 ACTG1 MFSD12 PALM PITPNA PTGIR ICAM5 KLK10 TMEM138 PTPN6 GPR146 RPS28 CLDN15 ENG MISP TRPM4 S1PR4 ZIM2 KANK3 GNA11 TIMM29 NOL3 CELSR1 KPTN ZNF490 PAQR4 CLEC11A FLT4 MXD3 TBX5 HOXD8 SNX11 MEPCE ZNF580 PEMT GNG8 GFY FDX2 DCUN1D2 FAM174C PVALEF PRKCSH SLC27A1 SIRT6 QTRT1 GRTP1 LAIR1 PCDHGA1 UCKL1 ISLR2 PDE4A TLE5 PRRG2 LENG8 PPFIA3 SLC38A10 CSNK1G2 PLIN5 HCN2 LPAR5 KCNJ15 MLLT1 CHMP6 FBXL19 NHERF1 REEP6 ICOSLG ZNF579 TP73 AP3D1 IL4I1 ABHD17A CCR6 PLEKHJ1 SLC43A2 TCF3 MKNK2 LCN10 PRRC2B GRIK2 ZNF296 GRAMD4 RASD1 GEMIN7 PTGER1 KCNN1 HOXD9 SLC11A1 MRM2 STAB1 LMNB2 ACP5 RPTOR CDK9 SYT12 MED9 NR1H2 CCDC106 FKRP TMEM204 FEM1A C19orf81 FSTL3 FXYD3 PDE4C XRCC1 MPND HCST HMG20B DNAAF3 PRKD2 HOXB8 NUDT1 MAD1L1 TRAPPC6A GNG7 HAP1 SCN1B CIMAP1B SPIB RNF126 PRKCZ LINGO3 SP110 HAMP CD79A ANKRD13D NDUFS7 SYT5 RPL13 PIH1D1 ALKBH4 RPL36 SCIMP U2AF2 DMRT2 NDUFAF8 PRCD GPX4 SAFB2 RPL18A ARRDC2 SLC38A4 NFIX CCDC154 CD22 SMIM24 FXYD5 NOP53 KCNN4 RINL DIRAS1 CNTNAP1 ZFP36 TTYH1 HOXD13 SMARCA4 NAPSA CA5A ELOF1 CMTM3 POLRMT BCL7A ONECUT3 ADAMTSL5 NFIC HOXD11 EBI3 COG8 ZP1 PEAK3 ZNF200 PAX1 SLC39A3 TEPSIN GNA15 SNX8 DOT1L GFI1B

Column: 41598_2020_58123_MOESM3_ESM.xlsx-F-ensembl_gene_id
Caption: Dataset 2
Genes (262): QSOX2 PRKCSH LENG8 ABHD17A PNMA8B MISP PLEKHJ1 REXO1 SYCE2 LCN8 PNMA8A RASD1 TMEM204 CLDN15 SAXO5 SMIM24 PEMT DNAAF3 ZNF497 CCDC106 KCNN4 TMEM138 FLT4 SP110 SLC7A5 NFIC ENG ZIM2 MPND SNX8 ADPRHL1 PLIN5 CYTH4 GNA15 ARID3A RPL36 FAM174C NHERF1 DOT1L HMG20B CXCR5 SNX11 PCNA ZNF490 TBC1D14 CCR6 CLEC17A MEPCE ELOF1 MKNK2 LAIR1 LPAR5 MFSD12 GNA11 ZNF200 PCSK4 CLASRP PWWP3A SLC43A2 XRCC1 SCN1B GEMIN7 CLEC11A RPL18A FFAR1 PIH1D1 CAPN3 GRIK2 SAFB2 FFAR3 FBXL19 NAPSA ZP1 QTRT1 SCARF1 ICOSLG PDE4A KPTN NUDT1 CATIP BCAT2 ZNF296 HAMP GNG8 KLC3 ZNF579 CIMAP1B EGFL7 CCDC154 TRPM4 HOXD13 RPTOR IFI30 NR1H2 ACP5 RPS11 MATN1 SBK2 SLC27A1 C19orf81 FEM1A AIP FKRP ACTG1 NFIX CDC42BPG KCNN1 E2F1 PEAK3 CSNK1G2 KDM4B DBP POLD1 PRKCZ KCNJ15 LMNB2 SLC8A2 MRM2 U2AF2 PDE4C HSH2D TYMP PTGER1 GFY PRRG2 CA5A ZNF580 PALM BIK TRAPPC6A HCN2 FLT3LG NOP53 SYT5 CDC37 LCN10 AK1 ARRDC2 STAB1 HOXB6 MLLT1 SEMA4A ZFP36 SEC13 CD22 GRTP1 PCDHGA1 MAD1L1 CPT1C R3HDM4 ICAM1 SYNGR1 DIRAS1 SMARCA4 PTPN6 REEP6 FXYD5 RPL13 PPFIA3 SPIB HOXD8 KLK10 TP73 CHMP6 SCIMP PAQR4 LSM7 AP3D1 S1PR4 SGTA GADD45B PSMD9 ANKRD11 HPN ISLR2 SNRNP70 CD79A SLC11A1 KCNA7 MLST8 TICAM1 NDUFS7 FXYD3 HOXD11 GPER1 GNG7 TRIM65 KASH5 MXD3 SLC16A3 TRMT1 TTYH1 GADD45GIP1 SLC38A10 TYROBP SPG7 PLIN3 ADAMTSL5 RINL SYT12 HOXB8 RNF126 PITPNA TCFL5 EBI3 PTGIR TBX5 ICAM5 SLC18A3 DAND5 B3GNT3 SF3A2 VWA5B2 ALKBH4 VMO1 HOXD9 ARPC4 SH2D3C ZNF791 SLC38A4 DCUN1D2 FSTL3 PRKD2 RPS28 CDK9 SIRT6 TEPSIN CBFA2T3 NDUFAF8 SLC39A3 IL4I1 HCST HRC GFI1B SNTG1 FDX2 ZIC4 GPR146 UCKL1 COG8 MED9 GRAMD4 CELSR1 MNX1 CNTNAP1 KANK3 DMRT2 BCL7A ADAT3 TBX1 TLE5 ANKRD24 ONECUT3 SYT3 PAX1 LINGO3 ATG9B CACNG6 TIMM29 TCF3 POLRMT HAP1

Column: 41598_2020_58123_MOESM3_ESM.xlsx-G-hgnc_symbol
Caption: Dataset 2
Genes (50): SCARF1 PDE4A CDK9 CPT1C FLT4 CXCR5 TRPM4 SYCE2 CELSR1 HAP1 MISP STAB1 VMO1 PCNA BAHCC1 PALM HSH2D SMARCA4 KCNN1 SMIM24 KCNN4 NUDT1 PRKD2 NFIX QSOX2 POLD1 KDM4B GRAMD4 CLEC17A CLEC11A SYNGR1 RASD1 TCFL5 CCR6 C19orf81 MXD3 LMNB2 CBFA2T3 ACTG1 EGFL7 HRC GNA15 PLIN3 E2F1 ACP5 KASH5 CIMAP1B FBXL19 CLASRP ENG

Column: 41598_2020_58123_MOESM3_ESM.xlsx-G-ensembl_gene_id
Caption: Dataset 2
Genes (49): KCNN4 RASD1 LMNB2 PALM EGFL7 SYNGR1 FLT4 CBFA2T3 CXCR5 CPT1C CIMAP1B GRAMD4 KDM4B C19orf81 TCFL5 STAB1 NUDT1 SMIM24 TRPM4 ENG VMO1 HRC ACTG1 PDE4A CELSR1 QSOX2 SMARCA4 FBXL19 CLEC17A CLASRP SYCE2 PRKD2 E2F1 MXD3 HSH2D POLD1 KCNN1 HAP1 NFIX CLEC11A CDK9 GNA15 KASH5 PLIN3 MISP PCNA ACP5 SCARF1 CCR6

Column: 41598_2020_58123_MOESM3_ESM.xlsx-H-Gene; 41598_2020_58123_MOESM3_ESM.xlsx-I-Gene
Caption: Dataset 2
Genes (1739): PSMB7 EVC2 ADAM19 PTP4A3 RBM24 DNMT3A XBP1 ZNF821 ARHGAP11A MAPK4 APBB1 FLT3 SHPRH CCDC117 LMO2 SLC8A3 ZNF655 TTC7B NFATC1 GPATCH8 XXYLT1 KAT6B PCDHGA12 RBAK ATP6V0A1 SIPA1L2 CPT1C SLC2A9 GSTA4 NSD2 RAB3IL1 BID ADGRG3 SEMA6C SLC27A3 PATL2 GNA15 HRK ADGRB1 CAMK1D KIF23 MSR1 FERMT2 PRICKLE1 MYLK C1GALT1 KHDRBS2 CLSPN TMEM154 ARHGAP23 SLC16A14 SIPA1L1 NRG3 GNG12 GALNT7 PRC1 FAAH EPB41L3 TDRD7 TANK THSD7A OSBP2 DMC1 CD55 ABHD17C RPS24 TRIO KDM4B DDX47 CD93 CNR1 GUCD1 SNX13 FA2H STEAP1B GUCY1B1 P4HA2 SH3PXD2A MME ZFYVE9 EGFL7 DRC5 GBE1 PARP8 ADAMTS18 PDE4A FARP1 FSTL5 VPS26A FUCA1 CXCR5 KCTD7 MS4A4E UMODL1 DOCK2 CDH11 CPNE2 MYL4 RBM26 PFKFB4 CLEC12A AP1M2 TK1 CERS6 ITSN2 H2BC11 CCDC50 RAB11A EBF4 ZFP37 DICER1 STARD13 UQCRH GNG2 CCDC141 IGF1R CCDC136 AGPS JAM3 ICAM3 MAP3K9 KIF24 THRB RGMA CD82 DTX1 CCDC69 LIPC PRXL2A CREB5 P2RX5 RUSC2 CBFA2T3 HERC3 CIT PPM1B TNFRSF10A USP6NL RIN2 FGD6 VKORC1L1 CTDSPL CEACAM6 TXNRD1 ZNF783 LAPTM4A RNF24 MXD3 TRIM36 DNAJC9 ABLIM1 BNIP5 ERICH3 FUT8 GTF3C5 HDAC11 SYNCRIP ATOSA FMNL2 PSTPIP1 LEMD3 CDC42EP5 ACSL1 CACHD1 EPN2 FPGS MND1 CA1 P2RX1 TLE4 PIK3CG KLF12 LYN GTSF1 EGF TMEM51 QSOX2 PTPN1 TOP2A NIPAL2 HIP1 KCNS3 DLGAP2 CTC1 KIF26B OSBPL3 PANX2 DIPK1C MISP BTBD3 CPXM1 GPR37 VWA2 ALDH1A1 FHDC1 ALDH5A1 ZNF704 ATP8B4 CNTN4 WFS1 DRAM2 PTPRD ZC3H12D RESF1 DNAJC6 IFFO2 MYLIP TXNRD3 EDNRB SERPINI2 MSI2 SDK2 ABTB3 TMEM131L MIB1 RAP1GAP CLIP2 CKAP4 RELCH KANK2 GPRC5C DAB2IP MPO SCARB1 IFI44L EHD4 ARHGEF18 MSC NCAM2 LTF TRPC1 ILRUN H4C8 TAGAP KCTD15 PCDH18 WT1 RTN4R CUX2 CD48 TPCN1 RUNX3 ATRNL1 RBMS3 MDGA2 DNAI4 CCNG2 EXO1 ST3GAL6 LIG4 FSCN1 C9orf72 ZNF804A CLEC17A TENM4 SPATA13 MSRB2 NUP210 CHAT BMP2K MACC1 FBN1 GDF7 AKAP12 FAM169A FOXP1 SLC7A6 KCNJ16 SLC26A9 ZNF107 PRTN3 ADGRL2 DEPP1 CD180 POLE SLC1A3 MICU3 EML6 DDIT4L DHFR MGAT3 TIFAB MTSS1 DPYSL3 UBASH3B LDHB ZNF180 SMC4 CD34 ZDHHC3 MEX3C PIK3R1 FLNB FOXO1 RABGAP1L SLC22A15 LITAF ATAD2 VSIG10 RCN1 PARD3 MYOF DCHS1 SPOCK2 SPON2 TJP1 CLEC14A KEL TSPAN14 UTS2B ETS2 ACBD3 LAX1 CCN2 SCARB2 PTGES3 DPYD TNFAIP8 SPIN1 ABCA4 HBG2 DCHS2 MGAT5 PLXND1 SMOX TCFL5 ZFAND6 USP43 RNF19B GSTO1 IGF2BP2 CARD9 FAT1 RAB11FIP4 HOMER2 MAML3 MTX3 NUCB2 LRP12 RGS7 ARHGEF12 RBFOX2 GRK5 ZDHHC21 MS4A1 MAN2A1 GABRA4 H2BC12 SIGLEC15 OSBPL10 SHROOM3 CAVIN4 FOXN2 ZDHHC14 TIAM2 MMP17 DUSP22 DEGS1 CMBL DTD1 BAHCC1 EMILIN1 KCNE3 ARPP21 YWHAE IL4R GRIK3 TNFSF4 MTHFD2L SYNE3 RASSF8 ZMIZ1 APOBEC3A DNAAF11 GJC1 RAI14 PSKH2 GRAMD4 CCDC171 CDC42BPA RCBTB2 ZBTB20 CXCL12 RRAGD RASA2 SRGN SMCO4 PLCB1 RHEX DMTN IL17D CD109 APBB1IP SDK1 PKD2 PCDHGC3 NCAPH RHOBTB1 CHAF1A DMGDH TNFRSF13B CCDC88B ZNF506 BMPER BSPRY ABHD3 PIP5K1B MTCL1 SS18 DYSF HOMER1 DAPK1 ATF7IP2 MYO18B SP4 TUSC3 KIF14 SP140L KBTBD8 FAH MREG CMTM7 DOK7 PTGR1 TFDP2 ALDH7A1 GMPR NASP PLAC8 KCNA2 PODXL2 CCND2 SCMH1 CPNE7 TMEM217 HDGF RECK RALGPS2 SLC27A6 DTX4 RAB15 ARMH1 AGAP3 PROX1 SHISAL1 SH2D3A STARD3NL TIMP2 AHDC1 CLTC APOLD1 ATP10A CFAP251 GNAQ FNBP1L AK3 DAB2 CSF1R COL5A1 DOK4 NIPA1 CHST13 RANBP3L HBM LMTK3 IRAK3 ZNF423 SLIT2 CELSR1 MACROD1 MPEG1 SMTN PRKD2 IFI44 DNAJA4 TMTC1 MXRA7 SYNGR1 PKLR HPS4 CTNNAL1 MTF2 DNA2 EIF2AK4 CD37 KCNK12 ADGRL3 NPHP4 COL12A1 VRK1 IFTAP TALDO1 C12orf42 SWAP70 IL1RAP STIL CLEC1B FAT2 FCRL4 TNNT3 TTC9 GALNT14 RC3H2 DBN1 IQGAP3 F13A1 SLC39A8 PTPN22 IFNLR1 PLCH1 VLDLR TMEFF1 LDB2 CCDC150 PTK2 DLG4 GARIN1B FCHO1 SLC6A19 GYPB TPD52 CDK9 MAP3K19 NOL4 PLIN2 ANKRD44 SEMA3F TERF2 ITGA9 GALNT3 GPR176 ZBTB34 LPAR6 KLRF2 SEMA4B SYCE2 EVA1A FAR2 CBX2 CTTNBP2NL JCAD NFIX SYN3 PTPRJ ZNF274 QSER1 PATJ SPECC1 STK32C GBP2 PXMP2 TP53INP1 DSC2 MTUS1 KCNA3 FBXO11 KIT SLAMF1 FADS1 NEGR1 TRAF1 C1orf226 TWSG1 ZFHX3 EPHA2 DSG2 TNFAIP2 STK4 RFTN1 GGA2 CRELD2 KCNK10 CDC25A CALN1 PRDM4 NUCKS1 MYH10 TP53BP1 CTPS1 UXS1 MBOAT7 RCAN1 SLC15A3 FES SH3RF3 CUX1 SEL1L3 NUSAP1 ABHD15 LYPD6B GDAP1 PDGFC MORC1 GSN LILRA2 RUBCNL FLT4 KCNIP2 SCN4A CREG1 BEND7 DMXL1 USP24 LRRC66 IQSEC1 EMP1 TBX3 CELA1 MYO5C CLTCL1 SESN3 TSC22D1 HEMGN WDR33 PPP1R9A PTPRM CMTM8 RRM2B CAPN9 BIRC3 FRMD4B SEMA5B ANKRD13A UHRF1 NPAS3 SEPHS1 TSPAN15 RASGRF1 HEG1 DYRK3 TCF7L2 UNC79 FRK ZNF726 CYTH3 RAG2 GCH1 CENPU SPTBN1 TNRC6A PPP1R3B CD44 C1QB FAM124B AJAP1 TOM1L1 LUZP1 NUAK2 NEURL1B TBC1D9 TRAF3IP2 HRC ITSN1 GUCY2C BRME1 TM9SF3 LRRC28 MAPK10 USP45 FECH ZNF608 KNL1 SDR16C5 ADGRB3 ERG RNGTT COBLL1 PRODH2 NFATC2 PXK H2AC6 PRTG TLN2 TSNARE1 IGSF10 PKHD1 GRB10 ETV5 MAGI3 GRAMD1B IFT81 CEP126 WDFY3 HHIP N4BP2 CLEC11A WEE1 FAM171B ALDOA NCOA3 RHOBTB2 DENND10 ZMIZ2 WASF1 COBL SVOPL CAPRIN1 XKR6 RAB3GAP2 NIPAL4 AMOTL1 NEB SLC2A7 LATS2 PHYH EPHB4 PDE10A PLXNB1 XPO7 RHOQ LRIG1 POC1A NOVA1 TCF20 SGK1 POU6F1 CCDC88C JAZF1 UST GFPT1 TEAD4 IL36R MMP16 STK32B SYNDIG1 BEST3 PHLPP2 NINL ZNF695 TMC8 DSC3 GCOM1 S100A13 ERI2 GREB1 PRDM8 ZNF217 CCDC81 TES DCN ANKRD30B BCAT1 MKX FGD2 TFDP1 PHLDB2 RNF217 SORT1 TRIM58 EYA4 AS3MT PAX8 ZPBP2 COL24A1 WDR76 RIMKLB BBX IGF2 CDC42EP4 NUDT21 CYBRD1 CR1 ZBTB24 TMEM64 HEPACAM2 KIF26A ARHGEF10L SGCZ HBS1L CFAP52 CCDC88A ADCY9 TTC28 NFIL3 ECM2 AKAP6 LRP5 IRF4 ARHGEF4 XKR4 MERTK ADK CDK14 NEDD4 STAMBPL1 DEF8 SLC4A1 ATP1A3 TRAPPC10 RGMB JAG1 LOXHD1 SERPING1 CNPY1 SIDT2 POPDC1 C14orf132 HERPUD1 CCL17 CDYL2 GCNT2 PLSCR4 GNG11 GPM6A WDR49 GABBR2 JUP RBM47 SLC12A2 NYNRIN EED SATB1 VOPP1 GOLGA4 ABCG2 ZDHHC23 KDM1A TPK1 SFMBT1 ADGRF1 C21orf58 AUTS2 RILPL2 IMPA2 IGF2BP3 PLXNC1 LY9 TAFA1 EPAS1 ZNF652 CPEB4 LMNB2 SCRN1 ABCB1 AP4S1 YTHDC2 CELSR2 NEK11 ZWILCH FCRL1 ACSL6 KCNMB4 TJP2 SIPA1L3 MOB1B EFR3A PCDHGA11 ITGA5 HECW1 MCTP2 VSIR NLRP3 EXT1 AKR1B1 TNS1 DNMT1 HSPD1 BCR MCM2 CREB3L3 TGFA NREP TCP11L2 KIF3C BLVRB AIF1L DCAF12 ARMH4 SOX6 MYOCD ZNF730 DPYSL2 SPARC GYG1 GUCY1A1 TPO HAL CNR2 BMP1 CCSER1 CLMN LDLRAD4 DOCK1 ARRB1 METTL9 EYA2 FHIT SMIM3 RASAL1 EML5 VDAC1 ATP6V0A4 GALNT10 SLC4A8 MYB MARK4 S100A16 KASH5 CERK COL4A4 EML4 ANGPT2 RASGRP3 DNTT RAB30 CDKN2C RASAL2 TNFRSF21 ITGAX AKR1C3 GRK2 FSTL4 TSPAN12 SLC2A6 NEXN SNX25 NLGN2 COTL1 CABLES1 CNTNAP2 PALM MCEMP1 RHBDD1 UBE2H SPOPL SGPL1 IRAG1 ID4 IGLL1 CYP4F22 SPTB PTX4 NOS1AP AADACL4 PLEKHF2 BAALC OLA1 KCNQ5 TICRR TMEM38B CEP68 DIRAS2 NT5DC3 LTBP1 GREM1 PTPRG MTURN PMAIP1 C1S MLC1 STAB1 PTH1R MEGF10 GAB1 FAM241A VEZT ZNF160 BRCA1 RAB20 RYBP PCED1B SLC16A6 MPP3 SMARCA4 CDC42SE2 FBXO32 TTN B4GALT1 PGPEP1 STXBP5 ADAM17 ENG NR3C2 TTF2 PEBP4 DNM1L IGFBP7 BASP1 ECE1 ATF7IP HLX CPAMD8 TMED6 PCLAF EPB41L5 PPAT PTGFRN RAB17 AFDN STYK1 VNN1 EPC2 OR4N2 ABCA13 ZNF44 PLXNB2 SYPL1 CNKSR3 LRBA LRP3 TOP6BL SPATA18 MMP28 EVC NLRC3 SPATS2L CCNJL PCDH10 PHC2 CCR7 PLEKHA2 MCM10 NRXN3 GATA6 ANKRD13B DPEP1 CPNE5 COLEC12 CKM SLITRK5 CNN3 JAK1 SLC43A3 TMCC2 CAPN2 ATF3 IRX1 PPM1H INPP5F OCSTAMP SPOCK3 FMNL3 KCNN1 MAP9 COL19A1 PDLIM7 PXDN SART3 DRC7 PLCB4 ZNF714 GNAI1 TOP2B DENND5B MYO18A PROM1 PAG1 WNT9A SMAD1 NKD2 PSD3 MARF1 FAM20C CACNA2D4 PRDX1 RGL1 LMBR1 PROSER2 GPRC5B INTU CKMT2 RIPOR1 ADA PIK3C3 ADAMTS9 NIBAN2 CTBP2 CLMB POLD1 EPDR1 GRK3 VAV2 HACD1 IL7 MBOAT2 CD9 PCDHB13 MBD2 AK7 DEPTOR KNTC1 SPART H2AZ2 FCRL5 IGFBP5 RHAG ZNF721 DRAM1 PAPOLG ABCB4 LRRK2 FBXO10 FNIP2 KCNC4 SH2D4B RPS6KA5 FBXW11 NFKBIZ MCOLN2 NMT2 ENTPD7 PXT1 ST8SIA4 ST7 PLEKHA5 MLXIP ACACA IGF2BP1 ACY3 HEBP1 ASB15 SUPT3H CSNK1G3 POU2F2 ELOVL5 ADGRA3 CXXC5 WSB2 SMC1B NFIA NET1 DNAJB6 DOCK10 HJURP ENO2 RIC3 TSPAN9 GPR183 CRMP1 MMS22L NKAIN1 PPP1R14A FCHSD2 SLC9C2 PRKAR2B NCAPG2 CDC42BPB PRSS57 KHDRBS3 DACH1 MAP1A CRLF3 NOTCH1 ACSM1 ACVR2B CTSB SLC6A16 SH3PXD2B GPR158 ZCCHC14 MDM2 BCL2L1 L3MBTL4 ZNF496 TRAF5 NKAIN4 FKBP1A ECM1 LRFN2 LRP6 FCGRT HGF MAP4K4 SUCLA2 HSH2D SCCPDH LAP3 LPCAT2 HAP1 SP140 DUSP26 ARHGAP29 FHAD1 ATXN1 ANGPTL2 DMXL2 PEX2 BUB1B LRRC8C SHOC2 PCLO RMC1 BACE2 TAGLN3 KYNU CNRIP1 ZBED4 ADAM28 TMPRSS15 ELFN1 PCDH17 ANKRD12 ISM1 SNX10 CRISPLD1 ZNF367 JPH1 BTNL9 SFXN1 IRAG2 BRCA2 PPFIBP1 OSBPL8 CSMD1 SLC22A16 HDAC2 MDFI POU2AF1 SPAG1 ZNF560 GIPR MIOS TMEM156 SOCS6 NRP1 RNF130 FGFR1 CARD11 LRRC17 RANBP1 SOCS2 ESR2 PRELID2 MATK KLF9 KCNC3 PKP4 S100Z ZBTB46 PLEKHG4B CDK2AP1 LIMCH1 ADAMTSL1 DENND4A PRPF39 FBXL19 PGBD5 FZD2 DUS2 HMHB1 PRX C9orf152 BRIP1 FCER2 EIF5A2 NAV1 CSE1L IGSF3 ELN WNT16 PTPRE DLC1 E2F7 DIDO1 ADCY6 PRDM2 IRGM F2R AK5 TNFRSF10D RRM1 BMERB1 AMPD3 DPP10 PLXDC2 SLC25A37 GLI3 GRIK5 ADARB1 SFMBT2 TADA2B CLU ZNF268 CNOT4 EEPD1 APBA1 MPPED2 TDRD9 HAS2 SH2D4A TEAD1 SECTM1 STXBP5L PKIG NRN1 DIO2 EFEMP1 MALT1 EPHA7 HEY2 CSRP2 STMN1 GGT5 RHPN1 PMP22 INHBA PLEKHG1 MMP15 MYO10 UNC13B ITPR3 GLRA3 POLQ CCL28 TRAK1 RCN3 MTX2 ZC2HC1A COLQ TINAGL1 NPM1 FANCA CYTH1 ANO1 KARS1 PRKD3 GPR17 RNF111 SERPINB9 MTMR9 MAP3K1 RMDN2 RELL1 TFEC GNPTAB GPSM1 CFAP20DC DYNLT5 DOCK9 EFCC1 TMPRSS13 LSP1 PTPRF MN1 PA2G4 SLC41A1 SLA PAWR MARCKS FCRL2 MAPKBP1 IPO5 RSRP1 SEMA6A LINGO1 PIGB COX8C SMC3 CDH4 PYGL RGS12 WDR64 TENT5C ACP5 ERCC6 CNTLN PADI4 SGMS1 BAIAP3 CHST15 ADAMTS3 TBC1D31 HSF5 SCML4 KCNK3 PCTP BPNT2 ATP1B3 SNX29 ZBTB4 COL22A1 SERPINE1 RUNX1 HMGB1 CAPSL CYTIP WDFY4 CAST JPH2 C19orf81 SESN2 VAV3 ASB7 KIF25 DHRS3 OLFM3 ZNF98 FBN2 MAP2 LFNG MYO1C RAB22A FOSL2 ARHGEF17 STK39 CDKN2A ST6GALNAC3 SNED1 MELK CLCA1 CAMK2D RASA3 BMP2 PAM B3GNT2 KAT2B USP18 PLAUR GAS2L3 HOOK1 RHBDF2 MAJIN HTR3A ADPRH UGT8 HELLS ITM2C DGKD ONECUT2 FLRT3 B3GNT5 SPRED1 CHMP7 MECOM UVRAG IL18 CD58 VWC2 CLASRP FOXA1 PYROXD1 ACOX1 FAT4 EVPL GRIN2A SLC41A2 TPM4 EHD2 AOX1 IKZF3 TOX3 COL4A3 BMPR1B TTC39B TRPC4 STON2 PLIN3 LAPTM4B TLR6 ERGIC1 UBR5 DOK3 IFIH1 PHC3 ZNF618 LRRC3B ROBO3 PLAG1 SPNS3 NRIP1 CEP85L MGST2 PARP15 PCSK7 MAP3K14 PDE3B CRIM1 NUDT1 CAPN11 MSH6 OLFM2 TRAF3 INSR FGF17 GARRE1 TNFRSF11A LHFPL6 AHCY ASAP2 PCCA VCAN NPR3 CFLAR INCENP WASF2 MORC3 PCP4 TUT7 NOS2 ACTN1 ZNF775 AFTPH KDM7A SLC30A7 CALD1 TESMIN AGAP1 SERTM1 SLC16A9 LTBP2 RAG1 HABP4 RBM5 NT5M UBE2E3 NECTIN2 SORBS1 ANK3 ORAI2 TMEM170B CLK4 SGPP1 PCF11 SORBS2 P2RY1 GPSM2 PARD3B CAV2 CDCA7 SOX11 SMO TPBG NOXA1 ARVCF ADISSP CD300LF MEST CD40 SORBS3 VWA8 SLC35E3 URAD SMCHD1 NCOA4 LTBR MRPL33 DCBLD2 KIF5C KAZALD1 ITIH3 KIRREL1 CREBRF IDH2 ATP8B1 PIWIL4 SNTB1 FOCAD STING1 SPTA1 TBC1D12 MAD2L2 IL15 PRAM1 CENPA SPNS2 ST3GAL4 CPD FAM3D GAREM1 POLA2 UCK2 RAB3GAP1 ZNRF1 LDLRAD3 QRICH2 MPHOSPH9 TAFA5 RCC2 PTTG1IP CCR6 ZNF589 OCA2 SDC2 MSRA STIM2 SOX9 KCNH8 FKBP5 NPR1 MACROH2A1 NEDD9 CBX5 CMTM2 TRPM4 DUSP6 SRGAP3 SLC2A1 TRPS1 ME3 RSBN1 AQP1 ELOVL2 OSTN UNC5A MBD4 ITPR2 CD163L1 SEZ6L NSD3 TMED8 ZNF532 RORA LGR5 PHTF2 TENT5A HS3ST4 SYTL3 KIAA1217 UNC5C RASSF3 ZNF462 DAGLB C1orf54 ZGRF1 TUBGCP6 LMBRD1 CTNNBIP1 PSTPIP2 GPR160 SULT1A1 SSBP2 KIF21B CEP70 ZMYM4 ANGPT1 PHLPP1 UGT3A2 DAPP1 HESX1 LMNB1 GAS7 ZBTB32 ITPR1 ANKRD50 CSF3R ERLIN1 SNCA HAT1 DTL POLE2 TMEM117 RAB31 E2F1 EXOC6B TNFRSF1A HS3ST1 LRRC4 EPCAM BZW2 KBTBD11 ARL4C ANK1 IL10RA CMPK2 BOD1L1 IGFBP2 SOD2 TMEM100 ELFN2 CEP41 ABHD17B ANXA1 PTPRK DPCD FGD4 ATP2B1 CFAP58 CYGB HIP1R KLHL28 DIAPH3 BARD1 NID2 GIPC3 ZNF101 NPAT KDM4C BTLA SGCE E2F5 KLHL23 TRPM2 SAMD4A AGTR1 SIK3 ZNF875 TMEM233 ELK3 GFI1 OSBPL1A PPDPFL PDCL MAP3K5 TMIGD2 HACD3 DOCK6 SP100 MBNL1 KDM1B PLA2G4A PYGO1 CLIC5 AADAT NTNG2 HACD4 E2F6 CTSH PCDHB8 PIKFYVE TKT IRF8 WDHD1 ACVR1C EFNB2 TAF4B CSGALNACT1 PIK3R3 ARHGAP31 TRIM24 CDK6 ITGA6 GINS2 ABCA7 FAM107B B4GALT6 DENND1B HERC5 KCNN4 ESPL1 PTK7 GINS3 GYPA HBEGF WSCD2 CDK5R1 RFC2 L3MBTL3 PTPRO RRAS2
